Paper: PMC3397799
Source: Rummagene, which extracts columns of genes from supplementary tables. Genes are given as human symbols even where the study used another organism, and not in the table's order.

Column: pone.0040476.s005.xls-Hoja1-GENE_NAME
Caption: of a final set of 410 genes that were specific to the CTC population (**Table S2**)  CTC specific genes found by microarray analysis. (XLS)  Click here for additional data file
Genes (352): ABCC3, ABCC4, ABCC5, ABHD2, ABLIM1, ABLIM3, ACRBP, ACTN1, ACTR3B, ACTR3C, ADIPOR1, AK1, AKAP19, AKIRIN2, AMD1, ANK1, ANKRD9, APP, ARHGAP6, ARL6IP5, ARMCX6, ATP23, ATP5F1E, ATP5MJ, BBLN, BCL2L1, BEND2, BET1, BEX3, BEX4, BMP6, BMP7, BRD3, BRK1, BSCL2, C12orf75, C12orf76, C1orf198, C1orf21, CA2, CADM2, CALM3, CALML3, CAPZA2, CARD19, CCDC7, CCDC92, CCL5, CCND3, CD151, CD84, CD9, CD99, CDC14B, CDK2AP1, CDK5RAP2, CETN2, CIDEC, CLCN3, CLEC1B, CLIC4, CLU, CMC2, CMIP, CMPK1, CNST, CREM, CTDSPL, CTNS, CTSA, CTSW, CTTN, CXCL5, CYB5R3, DAB2, DAD1, DEDD, DENND1B, DMTN, DNAJB6, DNM3, DYNLRB1, EHD3, EIF2AK1, EIF4G3, EMC3, ESAM, ETFA, EXOSC1, F13A1, F2R, FAH, FCER1G, FERMT3, FGD4, FHL1, FKBP1A, FKBP1B, FTH1, GABARAPL2, GAS2L1, GCOM1, GFI1B, GLA, GMPR, GNAS, GNAZ, GNG11, GNG8, GON4L, GP6, GPX1, GRAP2, GRB14, GTPBP2, GUCY1A1, GUCY1B1, H2AC1, H2AC12, H2AC13, H2AC14, H2AC15, H2AC17, H2AC19, H2AC6, H2AC7, H2AC8, H2AJ, H2BC11, H2BC12, H2BC14, H2BC18, H2BC21, H2BC3, H2BC5, H3-3A, H3C1, H3C10, H3C2, H3C6, H3C8, HACD4, HDGF, HIPK2, HMGB1, HOMER2, HSPB1, IGF2BP2, IL6ST, INPP5A, IPO11, ITGA2B, ITGB3, ITGB5, ITM2A, KCTD20, KIF20B, KIF2A, LAMTOR1, LCN2, LDAF1, LDLRAP1, LEPR, LGALSL, LIMS1, LMNA, LRRC28, LSMEM1, LTBP1, LXN, MAP1LC3B, MAPRE2, MARCHF2, MAX, MCUR1, MEIS1, METTL22, MFAP3L, MGLL, MIER1, MITF, MMD, MOB1B, MPIG6B, MPP1, MT1X, MTPN, MTURN, MXI1, MYH9, MYL12A, MYL12B, MYL5, MYL6, MYL9, MYLK, NAP1L4, NAPG, NCK2, NDUFA6, NDUFAF3, NENF, NEXN, NPTN, NRGN, NT5C3A, NT5M, NUTF2, NXF3, OSBP2, OST4, P2RY12, PARD3, PARK7, PARVB, PBXIP1, PCMT1, PCSK6, PDE5A, PDGFA, PDLIM1, PDZK1IP1, PF4, PGRMC1, PIP4K2A, PKIG, PKM, PLA2G12A, PLXDC2, PNMA1, PNP, PPBP, PPDPF, PPM1A, PPP1R14A, PPP3R1, PRDX6, PRKAR1B, PRKAR2B, PRKG1, PRTFDC1, PTCRA, PTGER3, PTGS1, PTTG1IP, RAB11B, RAB27B, RAB31, RAB32, RAB4A, RAD23B, RBX1, REPS2, RGCC, RGS10, RGS18, RNF11, RPA1, RPAP2, RPS4Y2, RSU1, RTN3, RUFY1, SANBR, SDHAF2, SELP, SEPTIN5, SEPTIN6, SEPTIN7, SERF2, SERINC3, SH3BGRL, SH3BGRL2, SH3BGRL3, SIAH2, SKP1, SLC10A3, SLC24A3, SLC39A3, SLC40A1, SMIM3, SMOX, SNAP23, SNCA, SNRPN, SNX3, SP100, SPARC, SPOCD1, ST6GAL2, ST7, STMP1, STOM, STON2, TAGLN2, TAX1BP3, TBC1D31, TBPL1, TBXA2R, TCEAL9, TGFB1, THBS1, THEM5, TIMP1, TLK1, TLN1, TMEM140, TMEM164, TMEM165, TMEM40, TMEM91, TMSB4Y, TNNC2, TNXB, TPM1, TPM4, TPP2, TPST2, TPTE, TRAPPC1, TREML1, TRIM58, TSC22D1, TSPAN18, TSPAN33, TUBA3C, TUBA4A, TUBA8, TUBB1, TUBB2A, TUBB4B, UBE2C, UBE2F, UBE2H, UBE2K, UBL4A, UHRF2, USP33, VCL, VDAC3, VPS37A, VWF, WHAMM, XK, YPEL5, YWHAE, YWHAH, YWHAQ, YWHAZ, ZFAND2A, ZFYVE9, ZNF385D
